Paper: PMC10238560
Source: Rummagene, which extracts columns of genes from supplementary tables. Genes are given as human symbols even where the study used another organism, and not in the table's order.

Column: ART-75-1021-s004.pdf-0-Nearest_Gene
Genes (47): LPP MGAT4A DPP10 SLC28A2 DOK4 TEC APOB TMEM106B TMEM174 RPS14 PLD5 CAMKMT NCOA1 CD83 HLA-DRA SDR9C7 ARID3A ITGA4 SDK2 HLA-B LTBR PHTF1 CCR5 AP1B1 DGKQ CCDC116 HLA-DQB1 PELI2 QTMAN PTPN22 GINS3 ADAMTS16 ZNF831 ADCY10 NAB1 STAT4 UNC93A PLCL1 PDE4D GPC6 NUF2 FAM167A SLC1A2 YDJC SPATA17 UBE3B SPIRE1
